Paper: PMC2888601
Source: Rummagene, which extracts columns of genes from supplementary tables. Genes are given as human symbols even where the study used another organism, and not in the table's order.

Column: v1.xml-Table_2-Unnamed_0
Genes (23): DAPK1, RASSF1, CDH1, PTEN, FHIT, KCNH8, SOCS3, FANCF, GSTP1, MLH1, PTGS2, IGFBP3, CADM1, OPCML, CDKN2A, POPDC1, PCSK6, KCNH5, PYCARD, CDH13, MGMT, CDKN2B, RARB

Column: v1.xml-Table_3-Unnamed_0; v1.xml-Table_4-Unnamed_0
Genes (12): PYCARD, RARB, OPCML, POPDC1, CDH13, DAPK1, KCNH8, KCNH5, RASSF1, CDKN2A, CDH1, MGMT

Column: v1.xml-Table_5-Unnamed_0
Genes (14): KCNH5, APC, DAPK1, PYCARD, POPDC1, MGMT, RARB, CCND2, CDH1, OPCML, CDKN2A, CDH13, KCNH8, RASSF1
